Paper: PMC12699220
Gene lists read by software from the paper's tables and supplementary files (Rummagene). Names were converted to human gene symbols, whatever the organism studied; row order is not kept.

Column: pbaf034.nxml-Table_2-Target
Genes (15): VEGFA PIM3 RRM2 KLF4 FSTL5 SOCS2 METTL3 TCF7 TP53BP2 USP22 DPEP1 ROCK1 JAK2 MAPK9 WNT3
